Source: Rummagene, which extracts columns of genes from supplementary tables. Genes are given as human symbols even where the study used another organism, and not in the table's order.

Genes (17): SLC7A14, MIOS, TRIM45, UBR4, TEC, FNDC3A, HDLBP, KDM6A, GSTT2B, SVEP1, DST, CD207, SPG11, TSKU, DMP1, LAMA1, MYRF
Column: 44318_2025_536_MOESM2_ESM.xlsx-Sheet1-Unnamed_2

Paper: PMC12528412
